Paper: PMC10762645
Source: Rummagene, which extracts columns of genes from supplementary tables. Genes are given as human symbols even where the study used another organism, and not in the table's order.

Column: v1.xml-Table_III-Unnamed_0; v1.xml-Table_IV-Unnamed_0; v1.xml-Table_V-Unnamed_0; v1.xml-Table_VI-Unnamed_0; v1.xml-Table_VII-Unnamed_0; and 4 more
Genes (6): BDNF GFAP IL10 IL6 NRGN VEGFA

Column: v1.xml-Table_IX-Unnamed_0
Genes (7): BDNF CXCL8 GFAP IL10 IL6 NRGN VEGFA
